Paper: PMC12886535
Source: Rummagene, which extracts columns of genes from supplementary tables. Genes are given as human symbols even where the study used another organism, and not in the table's order.

Column: mmc1.xlsx-Supplementary_Table_S11-Supplementary_Table_S11_Differentially_expressed_genes_in_GSE143272
Genes (316): ABCG1, ACTB, ACTG1, ADAM19, ADD3, ADGRE1, ADGRG3, ADORA3, AGO2, AIF1, AK1, ALDH3B1, ALPL, ANG, ANKRD22, ARG1, ASAH1, ATP8B2, ATP8B4, BCL11B, BPI, BSG, C1RL, C3AR1, CAMK1D, CAMKK2, CAMP, CARHSP1, CCL3L1, CCL3L3, CCL4L1, CCL4L2, CD160, CD24, CD37, CD3G, CD69, CD96, CDC25B, CDC34, CDC42EP2, CDK5R1, CEACAM6, CEBPA, CEBPE, CEP78, CEP85L, CIMAP1B, CLASRP, CLEC4A, CLEC5A, CLECL1, CLYBL, CPT1B, CSF2RA, CSF3R, CSRNP1, CTSD, CTSG, CTSZ, CXCL1, CXCL8, CXCR1, CXCR2, CYBA, CYP4B1, CYSTM1, DACH1, DDX27, DEFA1, DEFA4, DHRS12, DLST, DRC2, DUSP18, DUSP2, DYSF, ECHDC3, EHBP1L1, ELANE, ELMO1, ENTPD1, EPB41L3, EPC1, EPOR, EPSTI1, ERGIC1, EXOC6, EYA3, F5, FAM133B, FAM43A, FAR2, FBXO30, FCGBP, FFAR2, FGR, FHL3, FOSB, FRAT1, FUCA1, FUT7, G0S2, GADD45A, GADD45B, GBGT1, GBP1, GLMP, GM2A, GTF3C6, GZMH, GZMM, H1-0, H2AC19, H2BC18, H2BC21, H3C10, H3C4, H3C7, H4C8, HBB, HERC5, HES4, HEY1, HIP1, HLA-A, HLA-B, HLA-C, HNRNPH2, HNRNPR, HOMER3, HOPX, HP, HSH2D, HSPA1B, ICOS, ID1, IFI35, IFI44L, IFI6, IFIT2, IFIT5, IFITM3, IMPA1, IRF1, IRF9, IRX3, ISG15, ITPRIPL2, JCHAIN, KCNJ15, KCNJ2, KLHDC8B, KLHL21, KLRC2, KLRG1, LDHB, LEF1, LGALS9, LRRN3, LRSAM1, LSP1, LY6E, MAF, MALT1, MAP1LC3A, MCEMP1, METRNL, MFGE8, MGRN1, MLX, MMP9, MPO, MRPS31, MS4A3, MSRB3, MT2A, MTARC1, MX1, MX2, MXD3, MYB, MYBL1, NAB1, NCF1, NELL2, NMT2, NR4A2, NSG1, NTN3, NUCKS1, NUP214, OASL, OGFR, ORAI2, OSCAR, OSM, OXER1, P2RY14, PAK1, PAM, PASK, PBX2, PDK4, PFDN6, PGD, PGLYRP1, PHC2, PIK3R1, PLAAT3, PLGLB1, PLPP2, PLSCR1, PMP22, PNISR, PNMA3, POLR1D, POR, POTEM, PPDPF, PPIG, PPP1R3D, PPP3R1, PRR13, PSG3, PTGDS, PTP4A3, PTPN4, RALGDS, RASGRP1, RNASE2, RNASE4, RNF19B, RORA, RPF2, RPL14, RPL23, RPL7, RPL9, RPS6KA3, RSAD2, S1PR4, SAMD9L, SBK1, SCAND1, SDF2L1, SELL, SERPING1, SGK3, SH3BP5L, SIAH1, SIGLEC5, SKAP1, SLA, SLC25A24, SLC26A8, SLPI, SMARCD3, SNX20, SRBD1, ST6GALNAC2, STARD10, STMN3, STX3, TAF15, TALDO1, TARP, TBXAS1, TCN1, TENT5A, TFRC, THOC2, TMED4, TMEM121B, TMEM140, TMEM154, TMEM176A, TMEM204, TMEM51, TNFRSF17, TNFRSF1A, TNFSF14, TOR1B, TPM2, TRABD2A, TRAF5, TRAT1, TRIM21, TRIM22, TSC22D3, TSC22D4, TSHZ1, TSPAN14, TSPAN2, TSPO, TTC16, TYMP, U2AF1, UBASH3A, UBE2L6, USF1, USP36, UTS2, VAV3, VNN1, VNN2, VPS18, WHAMM, ZBP1, ZBTB25, ZDHHC12, ZDHHC19, ZNF101, ZNF200, ZNF438, ZNF683
